Source: Rummagene, which extracts columns of genes from supplementary tables. Genes are given as human symbols even where the study used another organism, and not in the table's order.

Genes (21): ADGRE5, BCL3, BCLAF1, CANX, CSRNP1, CTSA, DDX21, DNAJB6, GUK1, HCST, HLA-F, ITM2B, LITAF, MYH9, NR4A2, PRDM1, RPL36A, SPOCK2, SRSF3, SURF4, UQCRB
Column: jciinsight-9-166505-s172.pdf-2-G3BP2

Genes (25): ALOX5AP, ARHGAP15, BLK, CCR6, CRIP1, DDX3Y, EIF3K, ERN1, FOSL2, FURIN, GPR183, HNRNPDL, HSP90B1, IFITM2, KLRC1, LGALS3, MYL12A, NOSIP, ODF2L, S100A11, SEC61B, TIMP1, TOB1, TTC39C, ZFP36L2
Column: jciinsight-9-166505-s172.pdf-3-CDC37

Genes (24): BAX, CCDC85B, CD53, CDKN1B, CSTB, FKBP11, GDI2, GPSM3, HNRNPU, KDSR, KRTCAP2, MTDH, NFKBIZ, PAK2, PRNP, RBMS1, RCAN3, RPL36A, SELL, SERP1, SLC75A1, SOCS3, TMEM123, VSIR
Column: jciinsight-9-166505-s172.pdf-4-DAD1

Genes (26): BTG1, COX4I1, EDF1, EIF4A2, HLA-E, KMT2E, LAPTM5, MT-ND3, PIK3R1, PNRC1, RPL10, RPL11, RPL12, RPL29, RPL30, RPL7, RPLP0, RPS13, RPS15A, RPS20, RPS25, RPS27L, RPS29, RPS4X, SUN2, UBA52
Column: jciinsight-9-166505-s172.pdf-5-FAM107B

Genes (26): ARF1, ARL4C, C12orf57, CCNI, CDC42, COMMD6, COX7C, DDX24, EIF5, EMD, EML4, FYN, G3BP2, GZMM, MT-ND2, PIK3IP1, PNISR, REL, RELB, RORA, RPL34, SARAF, SLC38A1, SRSF3, TAPBP, TGFB1
Column: jciinsight-9-166505-s172.pdf-6-HNRNPDL

Genes (24): ARGLU1, ATF7IP2, ATP6V0C, CEBPD, CSNK1D, CST7, ETS1, HNRNPUL1, IDS, IL7R, MAPK1IP1L, NOP58, PDIA3, RHOG, RNF125, SEC61G, SERINC1, SF1, SNU13, SYAP1, SYNE2, TAF1D, UFC1, WIPF1
Column: jciinsight-9-166505-s172.pdf-7-ELF1

Genes (22): BHLHE40, BRD2, CD6, CD83, CD8B, DDX18, DNAJA1, EIF4G2, FLT3LG, FOS, IFITM1, IFITM2, MACF1, MX1, MYLIP, PRF1, PRRC2C, ROMO1, STAT1, TNF, USP36, ZFP36
Column: jciinsight-9-166505-s172.pdf-8-NR1H2

Genes (23): ABLIM1, ACAP1, BHLHE40, BTG2, CD44, CSDE1, DNAJB1, EIF2S2, FTL, GABARAP, GATA3, GPX4, GZMM, MCL1, OSTF1, RELB, ST13, TAF1D, TOMM7, TSPO, TYROBP, UXT, ZYX
Column: jciinsight-9-166505-s172.pdf-9-RPS10

Genes (26): ACTB, B2M, C12orf75, CCL5, CD2, CD52, CFL1, CORO1A, COTL1, GAPDH, GBP5, GZMA, GZMH, H3-3B, HLA-DPB1, HSP90AA1, MT-CO1, NKG7, PFN1, PSMC1, PSME2, SF3B2, SH3BGRL3, SUB1, TMSB10, TMSB4X
Column: jciinsight-9-166505-s172.pdf-10-SSR4

Genes (26): ACTG1, ALDOA, ARHGDIB, CALM1, CALM2, CCNH, CD69, EVL, GNB2, H3-3A, HLA-B, IL32, ITM2A, LITAF, LSP1, MDH2, MSN, MYL6, PCBP1, PRKCH, PSME1, PTP4A2, RPS3A, STK17A, UQCR10, YWHAB
Column: jciinsight-9-166505-s172.pdf-11-FLNA

Genes (26): AATF, ARPC1B, ARPC2, ARPC3, ATP5F1B, ATP5F1E, CALR, CAPZA1, CAPZB, CD8A, CIB1, CNN2, DBI, GIMAP7, GYPC, HMGB1, HNRNPA2B1, KLRG1, LCP1, MT-ND1, PSMA4, PSMB10, R3HDM4, RPLP2, TMA7, YWHAZ
Column: jciinsight-9-166505-s172.pdf-12-RHOA

Genes (26): ARHGDIA, B3GNT2, BSG, CAP1, CD3G, CD7, COX5A, COX6C, GHITM, GMFG, GNG2, GUK1, HNRNPC, ITGB2, KDM5A, KLRD1, LDHA, MYH9, NDUFB11, POMP, PPP1CA, PRR13, RAP1B, RBM3, SLC25A5, UQCRH
Column: jciinsight-9-166505-s172.pdf-13-ATP5A1

Genes (26): ABRACL, ATP5MG, ATP5MJ, CD55, CIRBP, CLDND1, DCTN3, EPC1, GNG5, GSTP1, LDHB, MRPL54, NDUFB9, PCBP2, PPP1R18, PSMA7, PSMB3, PSMD8, RAC2, RGS10, RTRAF, SLC25A3, SRP14, TAGAP, TCEA1, WIPF1
Column: jciinsight-9-166505-s172.pdf-14-TPM3

Genes (26): ATP5MC2, CALM3, COX6A1, COX7B, CTSD, EIF3D, EIF4H, ERH, ETS1, HMGN1, HNRNPA3, HNRNPK, HNRNPU, ITGB7, MYO1F, NDUFAB1, NSD3, PARK7, PTPN22, PYHIN1, RPL22L1, RSRC2, SNRPB, TRMT112, TUBA1B, UQCRFS1
Column: jciinsight-9-166505-s172.pdf-15-ANXA5

Genes (26): ALOX5AP, APMAP, ATP5MC3, BIN1, BTF3, CASP4, COX8A, CXCR6, CYCS, FNBP4, H2AZ2, HMGN2, HNRNPF, HNRNPL, MAPK1IP1L, NDUFS5, NHERF1, PDIA6, PRELID1, PTMS, RPL23A, S100A4, SLC7A5, SNRNP70, SNRPD2, VCP
Column: jciinsight-9-166505-s172.pdf-16-TOMM22

Genes (25): AKNA, AP2S1, ATP5F1C, CCDC167, CD37, CD3D, CDC25B, CDK11A, CELF2, CLIC1, COX7A2, COXFA4, DEK, HIGD2A, LYAR, OAZ1, PGAM1, PSMB1, PSMB9, PTPRCAP, SERF2, SET, TNFAIP8, TPR, YWHAQ
Column: jciinsight-9-166505-s172.pdf-17-RPL7A

Genes (24): ANXA2, ATP5F1D, ATP5IF1, ATP5MK, ATP5PB, COX6B1, DRAP1, HCLS1, HINT1, HNRNPDL, HSPD1, NCOR2, NDUFV2, OTUB1, PA2G4, PGLS, PPA1, PPIA, PSMA6, RPL31, RSRP1, SNU13, SRSF10, ZFP36L1
Column: jciinsight-9-166505-s172.pdf-18-FOXP1

Genes (24): ANAPC16, ARGLU1, CCNI, CIB1, COX5B, CYBA, DHCR7, DYNLT1, EIF2S3, FAM177A1, FXYD5, FYB1, GABARAPL1, H1-2, NFKB2, PARK7, PPP1R14B, RPL27, SCGB3A1, SNRPA, SSR2, TSC22D3, UBL5, YIPF5
Column: jciinsight-9-166505-s172.pdf-19-HSPA8

Genes (26): ABCG1, ARID5A, BIRC2, CCSER2, CD6, EIF4EBP1, EML4, FURIN, GCHFR, KDM6B, NCF1, NDUFS5, NFKB1, NINJ1, OCIAD2, PDCD4, PPP1R16B, PRKX, PTPN7, RBPJ, RELB, RGS2, SKIL, SLC7A5, SYAP1, TNPO1
Column: jciinsight-9-166505-s172.pdf-20-N4BP3

Genes (25): BCL7B, CDC42SE2, CXCR3, CYLD, DDX24, DHCR7, EMD, FMNL1, GNA15, LEPROTL1, MAGOH, MTFP1, PDE4B, PLEKHA2, PPP2R2D, PRDX6, PSMA7, PTGDR, RAB8B, RASSF5, RBM8A, SERPINB9, SQSTM1, STAT4, ZDHHC3
Column: jciinsight-9-166505-s172.pdf-21-REL

Genes (26): ABI3, APH1A, ARRDC2, BMAL1, CHD2, CHRAC1, EIF1B, EIF5, ETF1, GYG1, ILF3, MAFF, MECP2, PET100, PIK3IP1, PLP2, PNRC2, RALGAPA1, S100A11, SLC38A1, SNRPA1, STRAP, TMEM259, U2SURP, UPP1, YPEL5
Column: jciinsight-9-166505-s172.pdf-22-RNF115

Genes (12): AMD1, ARIH2, EMC10, GCC2, KHDRBS1, P2RY8, PCGF5, PPP1R2, SH2D1A, UBE2I, ZNF292, ZNF800
Column: jciinsight-9-166505-s172.pdf-23-UBN1

Genes (16): CCR6, CD244, CD27, CD28, CD38, CD4, CD69, CD81, CX3CR1, CXCR3, DPP4, ENTPD1, IL7R, KLRB1, NCAM1, TFRC
Column: jciinsight-9-166505-s173.xlsx-Fig4C-Unnamed_2

Genes (23): CCL20, CCL3, CCL4, CCL5, CD40, CD68, CD69, CD74, CD83, CXCR3, CXCR4, CXCR6, GNLY, GZMA, GZMB, GZMH, GZMK, HLA-DRA, IFNG, RORC, SELL, TBX21, TNF
Column: jciinsight-9-166505-s173.xlsx-Fig4D-Unnamed_0

Paper: PMC11141901
